Gene lists read by software from the paper's tables and supplementary files (Rummagene). Names were converted to human gene symbols, whatever the organism studied; row order is not kept.

Genes (6): GAPDH KCNIP4 PCNA PECAM1 SPP1 VIM
Column: EHF2-9-3407-s001.docx-0-Primary_antibodies
Caption: immunohistochemical detection of transgelin and TGF‐β1 localization using rabbit polyclonal antibodies (Supporting Information, Table **S1**)  Table S1. Antibodies information for immunohistochemistry (IHC), immunofluorescent (IF) and immunoblotting  Click here for additional data file

Paper: PMC9715770
